Paper: PMC11121708
Gene lists read by software from the paper's tables and supplementary files (Rummagene). Names were converted to human gene symbols, whatever the organism studied; row order is not kept.

Column: ijms-25-05447.nxml-Table_1-Gene
Genes (9): ABCC6 ALPG COL6A3 CYP24A1 DNM2 GAS2L2 HABP2 MUC4 PTGIS
